Paper: PMC7713503
Source: Rummagene, which extracts columns of genes from supplementary tables. Genes are given as human symbols even where the study used another organism, and not in the table's order.

Column: NIHMS1615423-supplement-Supplementary_Table_2.xlsx-Sheet1-Gene
Caption: determined to be IFs and their rates within this cohort can be found in **Supplementary Table 2**
Genes (53): APC, APOB, BMPR1A, BRCA1, BRCA2, CHEK2, COL3A1, CYP21A2, DSC2, DSG2, DSP, F5, FBN1, GLA, HFE, HNF1A, KCNE1, KCNH2, KCNQ1, LDLR, LMNA, MEFV, MLH1, MSH2, MSH6, MUTYH, MYBPC3, MYH7, MYL3, OTC, PALB2, PCSK9, PKP2, PMS2, PTEN, RB1, RET, RYR1, SCN5A, SDHB, SDHC, SDHD, SMAD3, SMAD4, TGFBR1, TGFBR2, TNNI3, TNNT2, TP53, TSC1, TSC2, VHL, WT1

Column: nihms-1615423.nxml--Gene
Caption: unrelated to participant test indication. Ten variants were each reported in ≥ 5 participants (**Table 2**)  Actionable incidental findings variants identified incidentally in ≥5 participantsBRCA2MYBPC3APOBBRCA1RETKCNQ1PMS2RYR1PKP2
Genes (9): APOB, BRCA1, BRCA2, KCNQ1, MYBPC3, PKP2, PMS2, RET, RYR1
